Paper: PMC10598641
Source: Rummagene, which extracts columns of genes from supplementary tables. Genes are given as human symbols even where the study used another organism, and not in the table's order.

Column: fphar-14-1233709.nxml--Gene
Caption: configured according to the TB Green® Premix Ex Taq™ kit (RR420A, TAKARA, CN). In **Table 1**  List of primers for RT-qPCR analysisβ-ActinReverseMFGE8CX3CR1TYRO3MERTKAXL
Genes (5): TYRO3, MERTK, CX3CR1, MFGE8, AXL
